Paper: PMC11500005
Source: Rummagene, which extracts columns of genes from supplementary tables. Genes are given as human symbols even where the study used another organism, and not in the table's order.

Column: 41598_2024_Article_76851.nxml-Table_1-Fragment
Genes (5): EED, RPS19, MLC1, SLC7A4, TAT
